Source: Rummagene, which extracts columns of genes from supplementary tables. Genes are given as human symbols even where the study used another organism, and not in the table's order.

Genes (17): ATP1A2, ATP2B1, CAV1, CDH13, DMD, FLOT2, GJA1, GPC1, KRAS, LAMTOR3, LYN, NPC1, PRKCA, PRNP, RAB5A, SLC2A1, THY1
Column: v1.xml-Table_1-Gene_Name

Genes (20): ACTG1, ANXA2, ANXA6, ATP1A1, ATP5F1A, ATP5F1B, ATP5PD, CISD1, CKAP4, COX4I1, COX6A1, COX6C, MPZ, PHB1, PHB2, SLC25A3, SLC25A4, SLC25A6, VDAC1, VDAC2
Column: v1.xml-Table_3-Gene_Name

Genes (11): ACTG1, CISD2, CLCNKB, GJA1, GJB6, KCNQ1, MYH9, MYO6, OTOA, SLC12A2, TECTA
Column: v1.xml-Table_4-Gene_Name

Paper: PMC4220796
